Paper: PMC12644026
Source: Rummagene, which extracts columns of genes from supplementary tables. Genes are given as human symbols even where the study used another organism, and not in the table's order.

Column: Table3.xlsx-CDC42G12V_active-PreyGene
Genes (349): RAB1A, SACK1B, CHLSN, GNL2, LAMTOR1, SMPD4, ATP2B1, DDX52, TACC1, SRPRB, CDC42EP3, MPP1, RHOG, TAOK2, CDC42BPB, ZDHHC5, MAVS, MRPS5, NUP160, EBAG9, TMEM214, PLCB4, LSR, VAMP8, PTDSS1, RRP12, EHD2, F11R, ICAM1, DDX21, OPHN1, TMEM131, NRK, CPD, FNBP1, NOC3L, UTP23, FAF2, EPB41L5, PIP5K1A, PGAM5, OCLN, GIT1, LZTS2, NOTCH2, LBR, RPS4Y2, STX12, GPATCH4, DDX50, PKP2, TMPO, YES1, UACA, EMD, SIRPA, LRP8, FNDC3A, IQGAP1, PKN2, CCDC47, MPZL1, ALDH3A2, RPL35, ESYT2, HLA-A, EFNB1, PRR11, GTPBP4, RRP1, ATP1B1, BAIAP2, VANGL1, MTFR1, LRRC59, GOSR2, RFTN1, DOCK9, RASA3, ALCAM, STARD13, MTARC2, PUM3, CIMAP2, RPL37A, CDC42EP4, CAMLG, METAP2, CDC42EP2, POLR1E, PGRMC2, DSC3, MACROH2A1, STEAP3, LMNA, SLC39A10, ITGA6, PTPN1, TMX1, CSNK1G3, SUN2, NEDD4L, AMIGO2, B2M, PSD3, TYW1, SLC4A7, SEC22B, EVC, SHB, RPL18A, WDR48, SNX1, VAPB, PRP4K, DDX27, MYO18A, GPRIN1, ITGA2, STXBP5, CD44, MCTP2, SPTBN2, RPS6, STBD1, CTDSP1, CBX3, PAK4, RBM34, ANKLE2, GOLGA5, DIAPH3, PTK7, ITGA3, INO80D, SH3RF1, RAB11FIP2, ADAM17, EMC8, CUL3, RAB23, SPAG1, EPB41L2, MMGT1, SDAD1, MYOF, MICAL2, TAOK1, STX7, LEMD3, SLC7A5, PKMYT1, VAPA, HSD17B12, DAAM1, DHX33, CAV1, DSG2, TTC17, VAMP3, SUN1, STX3, LMNB2, CCNY, EGFR, DLGAP4, USP6NL, INO80B, TBC1D5, ATF6, ZCCHC4, LMAN1, DNAJC1, SEPTIN7, EPS8, CHCHD3, MARCKSL1, DDRGK1, ARHGAP10, SLC39A6, DNMBP, MCAM, FERMT2, PKP4, ITGB5, STX6, ITGB3, EBNA1BP2, CISD2, KRI1, SMARCC1, EXD2, CASK, ABL2, INCENP, CDCA3, CCDC59, TAOK3, POLR1A, MAP3K11, GJC1, ARHGEF7, ARFIP1, POLR1G, NOP2, SNAP23, SPRY4, CLK1, RPF1, RRP1B, EPHB2, DAXX, VANGL2, MXRA7, RPL32, WASL, RPL4, ARHGAP42, ACBD3, NECTIN2, ASPH, SEPTIN6, STX8, DDX56, NECTIN3, CTNND1, GIT2, PDIA3, NDUFA9, DERL1, TMEM237, MARCKS, OCIAD1, THBD, CDKAL1, PREB, USP36, CAVIN1, ATP1A1, ABHD12, CDC42EP1, HMOX2, SH3PXD2A, SYTL4, RPL26, NOP16, ARHGAP1, ST7, CCNYL1, CGAS, WIPF1, POLR1B, DSC2, NUP35, RELL1, ILK, STX5, UBXN4, KCTD3, SHKBP1, MMP14, GORASP2, BAIAP2L1, SLC30A7, NSA2, STT3B, PLSCR3, DDX24, SRSF10, LMNB1, ITGB1, FTSJ3, SSR1, KTN1, AUP1, APOL2, STIM1, VRK2, TOR1AIP2, C2CD2L, POTEI, TULP3, BMS1, EPHA2, DDX54, SRPRA, PTPRJ, NUP107, ESYT1, NUP155, MARK3, EFNB2, KRR1, EHD1, SEC63, CPNE8, POLR1C, WIPF2, TDRKH, VMA12, FNBP1L, GEMIN4, JPH1, EVC2, PARD3, HP1BP3, PPP1R9A, KIRREL1, RAB35, MARK2, USP33, ACSL4, TFRC, CCDC137, RAB7A, STX10, MACO1, POP1, NHSL3, TOR1AIP1, CEMIP2, RSL1D1, PALS1, DDX18, PHIP, SLC1A5, PPFIA1, CDC42BPA, SPECC1, LLGL1, STIM2, ACSL3, PPAN-P2RY11, MAGT1, PDCD11, UBE2J1, SRC, KIF22, RABL3, FMNL2, DLG1, OSBPL8, BSG, SLC3A2, CKAP4, BRIX1, RASAL2, MAGI1, DEPDC1B

Column: Table3.xlsx-CDC42G15A_nf-PreyGene
Genes (95): RELL1, TPM3, SH3BGRL2, ARHGEF26, LSR, FNBP1, ATP1A1, PLEC, TMOD3, SEPTIN2, PAK4, MARK2, SEPTIN6, YES1, SPTBN2, GIT1, ARHGEF7, PLCB4, BAIAP2, ARHGAP10, F11R, TPM1, CDC42EP3, ITGA3, MYH11, CDC42BPB, PARD3, MYO18A, CDC42EP2, SLITRK4, EPHA2, MYH9, ALCAM, CDC42BPA, NECTIN2, DBN1, MYO5A, CAPZA1, CD44, MYH10, SEPTIN8, EIF6, CDC42EP1, PPP1R9A, MYL6, KIRREL1, CDC42EP4, ACTN4, TPM4, MYO1D, EMD, FNBP1L, SNAP23, OCLN, IQGAP1, SIRPA, DSG2, EPS8, NECTIN3, PAK2, ITGB1, TAOK3, ARHGAP1, DIAPH2, SHB, VAMP2, CEMIP2, CPNE8, SLC4A7, TULP3, WASL, GIT2, CGN, WIPF2, LEMD3, CTNND1, SEPTIN7, ACTN1, MCAM, SLC3A2, TMEM237, ZDHHC5, PARD3B, DOCK11, YKT6, ACTB, PAK1, PTPRJ, DOCK9, SPTBN1, SEPTIN11, BSG, RAB7A, DNMBP, MAGI1

Column: Table3.xlsx-CDC42WT-PreyGene
Genes (253): LUC7L2, ITCH, ASPH, PTK7, UACA, UBXN4, MRPS5, TOR1AIP1, RASAL2, BAIAP2L1, LLGL1, ZDHHC5, UBE2J1, APOL2, EGFR, PDXDC1, ANKRD50, ANKLE2, ATP2B1, FMNL2, POLR1C, MAGI1, FGFRL1, MTARC2, RAB11FIP2, CDC42EP2, OCLN, DLGAP4, GORASP2, RPL18A, ILDR2, RHBDF1, SPAG1, USP43, CCDC137, SSR1, TENM3, DOCK9, PKP2, STIM2, PKP4, CDKL5, DIAPH2, STX7, SUN2, SPTBN2, MYO18A, EPS8, CDC42BPA, ARHGAP17, VAPA, NUP107, ARHGEF40, EXD2, NCKAP1, PTPRM, USP6NL, TRIP11, KCTD3, SEPTIN7, WDR11, IQGAP1, DDX27, SNX6, TOR1AIP2, LBR, DSC2, RABL3, TAOK2, TFRC, ARHGEF7, FNDC3A, RPL37A, NOC3L, SLC4A7, CDCA3, MICAL2, PHACTR4, PAK4, TMEM237, RASSF8, DAPK1, PARD3, FNBP1L, NOP16, TBC1D5, LMNB2, MCAM, SH3RF1, VANGL1, GPRIN1, WASL, VAPB, ESYT2, FAM171B, CYFIP2, SLITRK4, GOLGA5, MYO9B, GIT1, RASA3, EMD, EFNB1, CD44, GIT2, RAB7A, NHERF2, ALDH3A2, CDC42EP4, ARHGAP10, SNX1, DAXX, VRK2, ITGB5, MARK3, EPB41L5, INO80B, STXBP5, BSG, PKN2, SLC7A5, FNBP1, GPSM2, EPHB2, PALS1, SIRPA, TACC1, NHSL3, STIM1, RFTN1, MTMR14, LMNB1, SLC39A6, JPH1, ARHGAP31, AKAP10, CCDC47, FMNL1, TMX1, PTPRJ, NECTIN3, TMPO, RASA2, EPB41L2, COBLL1, ARFIP1, MARK2, ITGA3, DAAM1, VANGL2, RELL1, LMAN1, RAB23, LRP8, CDC42EP3, F11R, PLCB4, SEPTIN6, DDX56, HLA-A, EFNB2, DLG1, YES1, DNM1L, SH3PXD2A, STT3B, CDC42EP1, STX12, DDX54, KIRREL1, CDK11A, CDC42BPB, RAB1A, STBD1, NRP2, RPS6, ITGB1, PPFIA1, SPECC1, OCIAD1, FMNL3, CPD, GJC1, PLCB3, POLR1G, LEMD3, PGRMC2, STX8, MXRA7, IGF2R, SNAP23, MAGT1, RHPN2, RPL32, SHB, NUP155, CTNND1, NOTCH2, WDR48, MAVS, CKAP4, TAOK3, SYTL4, PAK1, RRP1, DDX24, LMNA, ACBD3, ITGA2, NECTIN2, WIPF2, CASK, CPNE8, STEAP3, MPP1, ROCK1, PSD3, MYOF, VMA12, ABHD12, TULP3, OSBPL8, EHD1, EPHA2, CDKAL1, ABI1, LSR, SMARCC1, EVC2, ICAM1, CCNY, METAP2, NEDD4L, DEPDC1B, B2M, ARHGAP1, SHKBP1, DNAJC1, SLC39A10, AMIGO2, LRRC59, SLC3A2, ABL2, LAMTOR1, VAMP3, CEMIP2, ALCAM, BAIAP2, CUL3, DSG2, SCRIB, SYAP1, MARCKS

Column: Table3.xlsx-RAC_G12V_active-PreyGene
Genes (184): CDCA5, BRD2, ATP1A1, UTP3, KRR1, SMNDC1, ILK, DOCK9, DEK, POLR1D, ITGA3, REXO4, BAIAP2, WDR48, STEAP3, TMCO1, JPH1, EDF1, ROCK1, HLA-A, DHX33, PPP1R9A, DERL1, EPB41L5, TBC1D10B, SDAD1, CPNE8, ABI1, RAB11FIP2, CWC25, FNBP1L, TOR1AIP1, CEBPZ, ARHGEF7, MAGI1, POLR1E, CCDC124, CEMIP2, SPTBN2, CYFIP2, SEPTIN6, TSR1, VRK2, RCC2, BAIAP2L1, SNX3, DIP2B, U2AF2, USP12, WDR3, HNRNPAB, MCAM, B2M, UACA, AIDA, PSIP1, VAPB, MTHFD1L, CCDC137, PLCB4, VANGL1, NECTIN2, RAB23, DHCR7, NIFK, TAOK2, YWHAE, HSD17B12, ALKBH5, SYTL4, VANGL2, USP31, CDC42BPB, USP36, ARHGAP10, PSD4, ADAM17, SMARCC1, CCDC47, TEX10, CDC42EP4, SEPTIN8, MPND, CDK11B, MTMR10, EPS8, NHERF2, GIT2, POLR1B, LSR, ITGB1, PAK4, MECP2, ARHGAP42, GIT1, DACH1, MPP1, RPL37, ASPH, GPALPP1, NSD3, RAB1A, CBX5, SRSF3, PSD3, LEMD3, ATP1B1, BSG, LUC7L2, RAB7A, ICAM1, CHLSN, USP6NL, ADD1, PPAN-P2RY11, EVC, CHAF1A, PLEK2, LBR, CKAP4, CSNK1G3, PINX1, SRC, KRI1, PLCB3, CBX3, NHSL3, BRD3, TULP3, TBC1D10A, CDC40, RTF2, AGAP1, AGAP3, MARK2, TAOK3, F11R, ARL13B, RRP1, DNAJC1, POLR1C, LMNB1, FERMT2, FRG1, HMGB1, CDC42BPA, CDK7, SEPTIN7, LRRC59, BACC1, PBRM1, PACSIN2, EPB41L1, YES1, OCLN, CMAS, SYT1, EMD, BUD13, RBM34, USP46, PRPS1, NOSIP, PPIL2, NCKAP1, XPC, TAOK1, STK10, RASA3, RAP1B, DIAPH2, UBE2T, SMARCC2, PRP4K, TMEM237, EPHA2, POLR1G, SLC3A2, SPTY2D1, EVC2, DDX56, SNX18, NOP53, SLC33A1

Column: Table3.xlsx-RAC_G15A_nf-PreyGene
Genes (267): FLOT2, DIAPH3, ACBD3, ARL13B, EHD1, LDHB, HLA-A, LYN, OCLN, SUN1, YKT6, ABL2, RAB7A, VANGL2, SSR1, RAB23, LZTS2, EFNB2, PAK4, SERPINB9, PARD3B, EHBP1, GIT2, NCK2, MTMR14, SEPTIN7, LRRC57, HLA-C, VAV2, LSR, F11R, STX7, NOTCH2, TENM3, CHCHD3, RHBDF1, VAPB, STEAP3, HEPHL1, ACSL4, SCRIB, WASF3, DSC3, ABI2, PCYT1A, DOCK9, SHB, MTMR10, NECTIN2, PTK7, MPP1, EPS8, ITGA1, RP2, LMNB1, GARRE1, COBLL1, ITGA3, SLC4A7, ARHGAP12, EPHB2, SPECC1, RASA3, PPP1R9A, ITGA2, CDKAL1, CEMIP2, USP31, ILDR2, SH3RF1, ITGB1, SNAP29, YWHAE, ATP1B1, VRK2, CPNE8, AMIGO2, MARK2, NUMB, CLCN7, PDIA3, PARVA, SLC3A2, CDC42, DSC2, DOCK1, TBC1D10A, RFTN1, PTPRM, EVC, DLC1, WDR20, GDI2, ROBO1, S100A10, FGFRL1, KRIT1, MYOF, PKN2, LLGL1, TAOK2, CDC42BPB, DIAPH2, ZDHHC5, ADD1, CNKSR3, DOCK10, EMD, GIT1, ITGB5, RELL1, CDCA3, SNAP23, RALGPS2, KIRREL1, PTPRG, MARK3, ALCAM, DSG2, TRIOBP, STK26, AGAP1, ROCK1, STXBP5, FERMT2, VMA12, PLCB3, ADD3, NEDD4L, NECTIN3, TMX1, SEPTIN6, ARHGAP1, SYTL4, BAIAP2, GPSM2, ANXA5, WDR48, SUN2, HYOU1, TNS1, TMEM51, TMPO, BAIAP2L1, CCNY, CHLSN, C6orf132, PLCB4, UBXN4, STX8, ARHGAP31, NRK, JPH1, TULP3, EPB41L5, TAOK3, MARCKS, EFNB1, USP46, PAK1, EPB41L1, TFRC, NPHP4, BSG, PGRMC2, RRP1, LRRC59, LRRC1, SMAD3, USP12, OTUD7B, CASK, SLC39A10, AHCYL1, YES1, JAG1, CDKL5, PSD4, UBE2J1, VANGL1, PLSCR3, NUP155, CPNE3, CTNND1, ABHD12, SPTBN2, ICAM1, CDCP1, USP6NL, ABI1, STX3, PPFIA1, UACA, SLITRK4, TANC1, EVC2, MAGI1, PACSIN2, WASF2, MPZL1, PTPRJ, CXADR, ATP1A1, SRC, ACLY, ARHGEF7, ILK, MTMR12, DLG1, PARD3, PAK2, ITCH, IPO5, ARHGAP10, MTHFD1L, SNX17, CDC42BPA, SEPTIN8, STK10, VAMP3, LAMTOR1, LMNB2, CYFIP1, LEMD3, LMAN1, CKAP4, EPB41, RAP1B, STIM2, MAP3K11, RAB11B, THSD1, PSD3, LBR, CDC42EP4, ARHGAP5, MTARC2, EGFR, SIRPA, RASAL2, SCARF2, ARHGEF26, FAM171A1, CDC42EP1, FGD6, CYFIP2, PLEKHA1, EPHA2, MCAM, ASAP2, FNBP1L, GPRC5C, NHERF2, NEO1, LMNA, NCKAP1, ARHGAP42, RHPN2, TTN, B2M, TMEM237, TOR1AIP1, NHSL3, ARHGEF6, LTAP1, CNP, AGAP3

Column: Table3.xlsx-RAC_WT-PreyGene
Genes (278): PKN2, CCM2, TENM3, PAK1, DLGAP4, SYTL4, DLG1, SH3PXD2A, PLEKHA1, LRRC59, USP31, RAB23, SPECC1, CTDSP1, MARK3, LBR, SLITRK4, ILK, PREB, EPB41L5, CYFIP2, MPRIP, MVB12A, NEDD4L, EHD2, NCKAP1, PAK4, FAM171A1, PALS1, CTNNA1, CHCHD3, SLC4A7, STXBP5, VASN, FAM107B, POTEI, VRK2, STX6, PGRMC2, ROCK2, SSR1, ALCAM, RASAL2, EVC2, RPS27A, NDUFAF2, MPP1, VANGL1, ITGB1, GLIPR2, ZDHHC5, SEPTIN7, SEPTIN6, CNKSR3, SNAP29, SNAP23, PSD3, SCARB1, GPSM2, AIDA, ROCK1, TAOK2, SNX6, AHCYL1, UACA, MTM1, ABI1, STX3, CPNE8, DSG2, CDC42EP1, RELL1, MAP4K5, USP46, CDC42EP3, WDR48, EPB41L1, EGFR, OTUD7B, EFNB1, CBX3, ANK3, TMX1, EPHB2, LMAN1, BSG, SNX17, PARVA, AKAP10, CDKL5, SH2D4A, PARD3B, SCRIB, ADD1, PARD6B, ABR, LSR, PSD4, NSD3, TRIOBP, EHD1, TAOK3, ADAM17, NECTIN2, ARHGAP31, PPP1R9A, PLCB4, RASA2, PPFIA1, DLG3, PLCB3, NEDD4, CDC42BPB, JPH1, TTN, CDC42BPA, VAMP3, MXRA7, CCNY, OCLN, FERMT2, DIP2B, EPB41, LYN, LZTS2, EFNB2, SHB, KRIT1, RAP1B, TBC1D10A, MTARC2, RHPN2, GPALPP1, PDIA3, CDC42, UBXN4, ADD3, LAMTOR1, NPHP4, MCC, ARHGAP42, KIRREL1, VPS33A, BAIAP2L1, GIT1, ARHGAP1, RHBDF1, LRRC1, VANGL2, WDR20, STK10, GDI2, S100A10, SLC3A2, EMD, LRRC57, GIPC1, MAGI3, MARCKS, ESYT2, NHERF1, TBC1D10B, AMIGO2, GIT2, FGFRL1, SUN2, TOR1AIP1, ARHGAP10, DYSF, NRG1, AGAP1, CXADR, SNX27, MAGI1, CEMIP2, FNBP1L, RASA3, BAIAP2, YKT6, MYOF, DOCK9, OCIAD1, MCAM, NOTCH2, VAPB, SPTBN2, NHERF2, NUMB, OSBPL8, RAB7A, CDCA3, ACSL4, NF2, EHBP1, PARD3, PTPRM, ITGB5, YWHAE, ASAP2, ITGA2, CTNND1, SLC39A10, EVC, MAP4K3, B2M, YES1, PLSCR3, LLGL1, IGF2R, ABHD12, SIRPA, STEAP3, USP12, USP6NL, EPHA2, CSNK1G3, AGAP3, GPRC5C, TULP3, ICAM1, RABL3, MARK2, COBLL1, NUP155, ATG4C, STX10, SNX3, ARL13B, ITGA3, ATP1B1, ANXA5, CKAP4, PTK7, DNAJC1, COPB2, MARCKSL1, EPS8, LMNB1, ATP1A1, TMPO, GJC1, STX7, ANKRD26, CDK14, PACSIN2, MYO18A, CDC42EP4, NDRG1, HLA-A, CASK, SNX2, NECTIN3, SEPTIN8, EPB41L2, MTMR10, LEMD3, PTPRG, UBE2J1, TMEM237, PTPRJ, CPNE3, OSBPL2, LMNA, LMNB2, NHSL3, MTMR12, MPZL1, ARL3, MTSS1, F11R, SRC, MEAK7, TFRC, NEO1, LTAP1, ITGA1, RAB11FIP2, CCDC47

Column: Table3.xlsx-Rho_G14V_active-PreyGene
Genes (204): SLC39A6, FNDC3A, DIAPH2, PRR11, USP43, SOAT1, EHD1, NRK, DDX52, LSR, LAS1L, MRC2, ALCAM, TACC1, ROCK2, FMNL3, RAB9A, CEBPZ, ARHGEF2, SLC25A12, MICAL2, ARHGAP42, SOWAHC, ZDHHC5, C2CD2, IQGAP3, TRPC4, NDUFA10, SRSF6, STT3B, ANTXR2, PUM3, NUP85, NECTIN2, ITGA5, VPS45, PRPS1, VMA12, STT3A, NOC2L, ARHGEF12, CGAS, CDK5RAP3, PPFIA1, VRK2, HLA-A, CSE1L, FLOT2, ABCF1, FARSA, ITGA6, POLR1G, LMAN1, STK10, NOM1, SEC63, NOC3L, PRORP, SLK, POLR1A, PLD3, LBR, KDELR2, DEPDC1B, AMIGO2, LRP8, EGFR, GEMIN4, ITGA3, IL6ST, PSMC4, SLC39A10, RPL32, CKAP4, ARHGAP1, PNO1, PMPCB, PKP2, MCAM, TENM2, F11R, PALS1, NSA2, RAB43, DAAM1, ITGB1, POLR1B, EHD2, ST7, ITGA1, HSD17B12, DIAPH3, TTN, IPO11, LAMTOR1, CDC42, RABEP1, THBD, GJC1, LNPEP, SNAP23, SRSF10, TAP1, ANLN, CDKAL1, AGPS, DDX47, TEX10, DHRS7B, DDX56, CUL4A, XPR1, MTHFD1L, PKN2, RAB1A, NDUFA9, DLG1, ANKLE2, RSL1D1, DDX50, KIAA0319L, RELL1, PGAM5, SNX1, RHPN2, ROCK1, SPECC1, PPFIBP1, KRR1, B2M, PTPRM, CIT, EPHB2, NAT10, TFRC, SACK1B, LZTS2, VANGL1, TMEM87A, SLC4A7, INF2, NOP16, RAB35, SMPD4, SLC25A10, EHBP1L1, SLC7A5, TRAF4, DHCR7, MTPAP, RAB7A, ABCD3, FAM171A1, ADAMTS5, STX12, DSC2, CLCC1, DSG2, FASTKD5, EFR3A, CEMIP2, NOTCH2, POLR1C, ITGA2, CAV1, SURF4, ACBD5, KIRREL1, HADHB, WDR3, RAP1B, AAAS, NSDHL, EPHA2, DDX24, STEAP3, PARD3, NUP160, LEMD3, DDX54, SLC6A15, NCAPG2, TAOK2, MYOF, NUP155, ARHGEF1, SLC3A2, RPL26, SLITRK4, ITGB5, CASK, POLR1E, PIGT, MRPS5, TOR1AIP2, ERBIN, STIM1, GTPBP4, ECE1, DSC3, PKP4, CDK5, DDX21, DDX27

Column: Table3.xlsx-Rho_G17A_nf-PreyGene
Genes (176): ROCK2, ITGAV, CDCP1, ARHGEF12, NEO1, POLR1G, POLR1A, ITGB5, SLC75A1, DLG1, USP43, VMA12, ERBIN, EFR3A, EPHA2, RASAL2, SLC7A5, LRRC7, PSMC4, CASK, CEBPZ, LMAN1, ITGA2, ITGB1, RHPN2, STX18, CIMAP2, PLD3, RAB7A, DDX21, LZTS2, HLA-A, FNDC3A, STX8, RELL1, ARHGEF1, NOTCH2, TTN, PLEKHO2, SNAP23, SCRIB, THBD, IL6ST, OCLN, SLC25A12, NOC3L, POLR1C, CLCC1, PALS1, DAAM1, BSG, GOLGA4, INF2, SNX1, DDX56, PPFIBP1, WDR3, SPECC1, PTPN13, DDX54, KRR1, SLC39A6, ARHGAP1, AMIGO2, ICAM1, DMRTC2, DSC2, ARHGEF26, NECTIN3, SLITRK4, ALCAM, VPS51, EXD2, SPTBN2, RAP1GDS1, LAMTOR1, ECT2, ARHGEF11, LEMD3, INO80B, TFRC, PKN2, B2M, KIRREL1, DSG2, PARD3, ITGA1, MRPS5, EPHB2, MRC2, ANTXR2, RAB43, SLC25A1, CEMIP2, MCAM, VAV2, ARFGEF3, ACLY, VRK2, NSDHL, ALDH3A2, DIAPH3, DERL1, ITGA3, FAM171A1, PRR11, SLC4A7, HADHB, GPRIN1, ASH1L, ACBD5, PNO1, NUP85, PTPRJ, RPL32, STIM1, POLR1B, IGF2R, PATJ, SLC39A10, DDX52, HACL2, ARHGAP21, PEAK1, NUP160, CDK5, SNTB2, ROCK1, EGFR, VANGL2, FARSA, FLOT2, PKP4, EHD2, AKAP13, ARHGEF18, PTDSS1, POLR1E, DOCK10, TRIP11, RAB11B, LRP8, SLC3A2, PUM3, EHD1, RAB1A, LBR, VPS45, ITGA5, MYOF, PRORP, CDKAL1, STEAP3, VANGL1, TENM3, PKN1, LSR, PKP2, FMNL3, AKAP1, EPG5, ITGA6, NECTIN2, DDX27, DHRS7B, TACC1, SLC1A5, CKAP4, RAB9A, IQGAP3, ARHGEF2, CIT, ST7, PGRMC2, DEPDC1B, EVC2

Column: Table3.xlsx-RHO_WT-PreyGene
Genes (120): RAB7A, ITGA1, PRR11, ITGA6, CPD, B2M, CEMIP2, LRRC59, PKN2, ST7, SNAP23, PLD3, ROCK2, PTPRJ, CTNND1, SPECC1, CDKAL1, POLR1B, RELL1, PARD3, DNAJC1, NOTCH2, DDX50, OSBPL8, GPRIN1, RAB1A, ITGA2, STBD1, LAMTOR1, ICAM1, FLOT2, SLC7A5, TOR1AIP1, STX8, SLC1A5, ARHGAP1, SLC3A2, CLCC1, AKAP12, UBE2J1, STIM1, ROCK1, LMAN1, POLR1A, CKAP4, MRC2, RFTN1, MRPS5, MICAL2, ALCAM, EGFR, SPTBN2, STEAP3, SNX1, DDX54, ANKLE2, PUM3, POLR1G, EXD2, JPH1, LRP8, LEMD3, PALS1, RPL32, NUP155, KRR1, DIAPH3, PDCD11, NUP160, ALDH3A2, TACC1, TOR1AIP2, ANLN, DEPDC1B, LSR, STX3, TRIP11, NECTIN2, VRK2, VANGL2, MCAM, SLITRK4, VANGL1, BSG, NRK, FNDC3A, HEATR1, SLC4A7, RSL1D1, PTPN1, MTARC2, MYOF, EPHA2, VMA12, POLR1C, NECTIN3, PGRMC2, SIRPA, LBR, KIRREL1, ITGA3, DLG1, DDX27, RAB11B, EPHB2, UBXN4, AMIGO2, ITGB1, CIT, IGF2R, TFRC, DDX56, DDX21, DSG2, ITGB5, THSD1, DSC2, RABL3, TMX1, SLC39A10

Column: Table4.xlsx-Uniques_to_podocytes-CDC42_G12V_POD
Genes (150): C2CD2L, NOP16, PRR11, PUM3, MMP14, INO80B, PIP5K1A, CCDC59, SRSF10, RHOG, POLR1A, RRP12, CCDC137, F11R, MARCKSL1, GNL2, TULP3, STXBP5, PRP4K, ARHGAP10, SPAG1, CCNY, UTP23, RPL35, RPF1, RRP1B, APOL2, ABHD12, ICAM1, SEPTIN7, OCIAD1, CCNYL1, SDAD1, CBX3, POLR1B, EVC, ALCAM, SH3RF1, CHLSN, RAB11FIP2, RPL4, GJC1, PTK7, MXRA7, NEDD4L, DLGAP4, RPL26, NSA2, DOCK9, NUP35, KRI1, RBM34, FTSJ3, CLK1, PKMYT1, CTDSP1, DNAJC1, EBAG9, NOP2, SIRPA, CGAS, POTEI, RSL1D1, ITGB3, SRC, ATP1B1, ITGA2, INCENP, SHB, AMIGO2, SEPTIN6, USP36, POP1, NUP160, ITGB5, MTARC2, DDX27, NDUFA9, POLR1E, ARHGAP42, NUP107, EPS8, RRP1, STARD13, UACA, ITGA3, METAP2, USP33, LMNA, ARFIP1, EPB41L2, GPATCH4, EFNB2, MPP1, KIF22, DAXX, SYTL4, NRK, EPHB2, RPS6, RPL18A, PPAN-P2RY11, MICAL2, ST7, POLR1G, HP1BP3, PHIP, SNX1, MCTP2, INO80D, TTC17, NOC3L, LRP8, STX3, BMS1, GTPBP4, ACSL4, BRIX1, EVC2, DDX21, ZCCHC4, PLSCR3, WDR48, ADAM17, DERL1, EHD1, PDIA3, RPS4Y2, MTFR1, GEMIN4, DHX33, PGAM5, KRR1, ASPH, SEC63, PDCD11, CIMAP2, EHD2, EBNA1BP2, SLC30A7, RFTN1, THBD, RPL37A, DDX24, POLR1C, TDRKH, RPL32, PALS1, DDX54, SMARCC1

Column: Table4.xlsx-Uniques_to_podocytes-RAC1_G12V_POD
Genes (120): TULP3, PRP4K, POLR1B, CCDC137, LUC7L2, PSD3, SEPTIN8, POLR1E, AGAP1, NHERF2, CBX5, PBRM1, CHAF1A, USP12, TAOK2, TBC1D10A, XPC, ASPH, AGAP3, CDCA5, ILK, TMCO1, HSD17B12, RAB11FIP2, DIP2B, CMAS, CWC25, AIDA, MPND, WDR48, DNAJC1, PLEK2, POLR1D, SDAD1, UACA, PLCB3, U2AF2, USP36, CDC40, SNX18, CEBPZ, CHLSN, TAOK1, PRPS1, KRI1, LRRC59, SEPTIN6, GPALPP1, FRG1, B2M, ADAM17, BACC1, SRC, HMGB1, MTHFD1L, SPTY2D1, USP46, POLR1G, PSIP1, NOSIP, RTF2, PINX1, RCC2, REXO4, CDK11B, MAGI1, MECP2, EVC, CDK7, CCDC124, NSD3, ALKBH5, TSR1, TEX10, F11R, RRP1, SMARCC1, DACH1, ROCK1, ICAM1, YWHAE, HNRNPAB, SLC33A1, EDF1, SNX3, PSD4, SEPTIN7, MPP1, KRR1, SMNDC1, STK10, UTP3, SYTL4, EVC2, DHX33, BRD3, MTMR10, DERL1, SRSF3, POLR1C, NOP53, PPIL2, PPAN-P2RY11, ATP1B1, BRD2, CBX3, USP31, SMARCC2, NIFK, WDR3, UBE2T, DEK, SYT1, RPL37, RAP1B, RASA3, RBM34, DDX56, BUD13, ARHGAP10

Column: Table4.xlsx-Uniques_to_podocytes-RHOA_G14V_POD
Genes (81): RABEP1, PTPRM, WDR3, CDC42, F11R, TRPC4, POLR1E, AMIGO2, EHD1, AGPS, ARHGAP42, CUL4A, PUM3, PSMC4, NCAPG2, POLR1C, ADAMTS5, CGAS, TAOK2, PMPCB, PRR11, EHBP1L1, ABCF1, CASK, DDX21, RAP1B, POLR1A, ECE1, RSL1D1, GEMIN4, LRP8, RPL32, ARHGEF2, PNO1, SRSF10, RAB43, NRK, POLR1B, MRC2, SLC25A12, CSE1L, NOP16, THBD, DDX24, PLD3, POLR1G, KRR1, LZTS2, NAT10, NSA2, TRAF4, RHPN2, MTHFD1L, ITGA3, PRORP, PRPS1, ITGB5, FARSA, TEX10, USP43, ANTXR2, PGAM5, NOM1, ALCAM, KDELR2, TTN, ARHGEF1, PALS1, NUP160, NOC3L, HADHB, SRSF6, NUP85, CEBPZ, EPHB2, SURF4, RPL26, NOC2L, LAS1L, IPO11, MICAL2

Column: Table4.xlsx-Uniques_to_podocytes-CDC42_G15A_POD
Genes (35): SH3BGRL2, CGN, PLEC, ACTN1, MYO1D, SHB, MYH9, F11R, EIF6, TULP3, CAPZA1, VAMP2, MYH10, MYH11, ACTB, SEPTIN2, TPM3, SEPTIN8, TAOK3, MYL6, MYO5A, SEPTIN6, ACTN4, EPS8, SEPTIN11, TPM1, ITGA3, PARD3B, TMOD3, SIRPA, ARHGAP10, DBN1, SEPTIN7, TPM4, ALCAM

Column: Table4.xlsx-Uniques_to_podocytes-RAC1_G15A_POD
Genes (122): DLC1, DSC3, WDR48, EPHB2, STX8, S100A10, ACLY, ARHGAP10, GDI2, TNS1, CDKAL1, STIM2, TBC1D10A, GPRC5C, UBE2J1, FGD6, FNBP1L, NPHP4, RP2, LRRC57, ILDR2, RFTN1, LMNA, SIRPA, OTUD7B, LRRC1, MTMR10, NHERF2, SMAD3, ABHD12, HLA-C, COBLL1, WDR20, AGAP3, SEPTIN7, FGFRL1, TULP3, RAB11B, YWHAE, GPSM2, F11R, SEPTIN8, NEO1, CHLSN, ARHGAP31, MTMR14, PDIA3, NRK, ICAM1, PTPRG, SEPTIN6, CDCP1, C6orf132, CNKSR3, TMX1, LTAP1, SERPINB9, STX3, EPB41, UACA, MPP1, SNX17, USP31, SCARF2, PTK7, STX7, PSD4, ARHGAP12, ITGB5, MAGI1, CPNE3, LZTS2, THSD1, CDKL5, RHPN2, HYOU1, PLSCR3, ANXA5, DOCK10, ARHGAP5, MTHFD1L, HEPHL1, RALGPS2, IPO5, TTN, AGAP1, NEDD4L, TENM3, WASF3, ALCAM, ACBD3, SHB, ROBO1, SH3RF1, EVC, CDCA3, ASAP2, EVC2, NCK2, PTPRM, CCNY, USP46, SRC, PGRMC2, ACSL4, VMA12, ARHGEF6, RHBDF1, STK26, TRIOBP, USP12, ITGA2, ARHGEF26, SYTL4, RRP1, EHD1, MTMR12, LDHB, PARD3B, JAG1, EPS8, TAOK2

Column: Table4.xlsx-Uniques_to_podocytes-RHOA_G17A_POD
Genes (74): PUM3, EPHB2, ACLY, FMNL3, NUP160, ICAM1, DDX54, HACL2, PSMC4, ITGB5, POLR1E, POLR1C, ITGA2, SLC7A5, CDK5, PKP2, CIT, NOC3L, RPL32, ARHGEF26, ACBD5, SLC75A1, EHD1, DHRS7B, SNX1, SNTB2, AMIGO2, CIMAP2, ITGA3, STX8, KRR1, ARHGEF18, PLEKHO2, EVC2, PRORP, POLR1B, HADHB, PRR11, RAB43, CEBPZ, CASK, INO80B, FARSA, NEO1, ASH1L, VPS51, ARFGEF3, SLC25A12, DOCK10, DDX27, ANTXR2, ST7, THBD, NUP85, CDCP1, PLD3, PNO1, EPG5, LRP8, SPTBN2, POLR1G, POLR1A, DMRTC2, LRRC7, STX18, VMA12, TTN, LZTS2, USP43, WDR3, DDX21, PARD3, DERL1, ALCAM

Column: Table5.xlsx-Top_500_features-ensembl_id; Table5.xlsx-Top_500_features-symbol
Genes (470): PHLDA2, RTCB, PSMB6, RFX5, EFNA5, DOCK9, CTF1, SUGT1, RASA2, FNBP1, ARHGAP28, KCNS3, AGL, SLC16A5, ANKRD1, CHST11, EVPL, SRGAP2B, PTP4A1, GBP1, SYT15, KCNV2, KLHL14, CLSTN3, NIF3L1, GOLT1B, DHCR7, KITLG, TRHDE, CLSTN2, SPX, ZMAT3, TRAFD1, SLC16A7, BHLHE40, AGO2, EMB, CDCP1, PCDHGA9, KPNA4, EDIL3, GNPNAT1, MRPS14, FMNL3, ABL2, EPB41L4A, AHR, CYP1A1, BIRC6, IL6ST, ZNHIT6, SPRY4, AIF1L, SLC37A2, ZDHHC24, KPNA2, LURAP1, XPC, CELSR2, HMGCL, RRP15, DYRK2, TMEM87B, CBLN2, SELENOI, SPAG5, HMGB2, XPO4, PPAT, MARCHF4, POLR1G, EIF2AK1, GPC4, EEF1E1, DKK1, SH2D5, RBM47, LAPTM5, TLR6, TRIM55, NEDD4L, DYRK1B, TMUB2, RC3H1, THBD, ASAP1, KAZN, PTPRA, DST, KIF14, VGLL3, POLR3D, GPR45, SAMD9L, ACSL4, SLC1A1, HMGA2, EPG5, SLC25A32, SALL1, MICU1, FZR1, ZDHHC12, KCNJ8, PNRC1, PDLIM5, SUB1, PRR36, ENTREP3, NUFIP2, CDK6, PAPPA, MBOAT2, USP11, IRAK2, RNASEL, DR1, MFAP5, PSPH, ASPNAT, SRGAP1, GUCY1A2, ZKSCAN3, CARHSP1, SNRPA, PLPP3, ZNF740, LMAN1, ANKRA2, GLUL, MAST4, ADAM12, TMEM203, SYT14, BDP1, KMT2D, CEMIP, UBE2C, FBXL13, TNFSF15, CYB561A3, KIAA1549L, ING4, VAV3, AP1S3, GTSE1, TAP2, MARCHF9, POLR3G, EHHADH, BSN, DNAH17, PMAIP1, ELL2, RAPH1, SDC2, SPEN, IPMK, PAWR, FRMD6, AMD1, SPOCD1, ZNF583, ITPR3, TTYH3, ALAD, CDCA8, GNL3, EPS8L2, DCAF6, NCF2, LZTS3, ADAMTS3, SGK1, CCN2, IFT70A, ADGRB2, ARNT, KIF26B, RFTN1, FBXO25, LDB1, DEPDC5, SLCO4A1, UBASH3B, LSS, THSD4, PLD1, CLIC4, CDH4, LLGL2, GDPD1, HAVCR1, KCNMA1, TNPO1, SYNCRIP, AP1S2, POLR2A, GPR68, MDN1, SMAGP, AKAP12, NNMT, AARS1, MAMLD1, CMTM8, MPHOSPH6, GOLPH3L, SIDT2, CREB3L4, TK2, PURB, WDR43, BCL2, NIPAL1, UFSP2, BEGAIN, DAPK1, BEND3, STX1A, DSEL, INSYN2B, ADCY6, CBX6, DHCR24, TUBB4A, PUS7L, EPB41L3, COL13A1, FGF5, DOCK4, HOMER2, SMURF2, SEMA6B, SLC8A1, DSC2, PHLDA1, KIRREL1, STYX, FAM177A1, CHD9, RAB19, TRPC4, FN1, CGNL1, GHDC, SHC3, TENT4B, HSCB, STAT1, TMEM139, FREM2, EVI2A, SLC29A2, MAP2K5, TMEM33, DCDC2, BHLHE41, TOX, SLC4A7, SORT1, PSMD3, DNMBP, DPP4, USP21, GATA6, ZNF385A, PHF21A, GPER1, HIP1, MAN2A1, SREBF2, TNNT1, MAP3K3, IDI1, PDK1, ANOS1, UNC50, MCCC1, MMP24, GNGT2, PRTG, USP24, FOXO1, ADAMTS1, KRR1, CARS1, TGFBR2, SMG1, NAV2, HK2, TET3, NECTIN3, SCML2, CPNE1, CXCL14, LPP, DDX21, SLC37A4, CLCN7, GSR, PARD3, DIS3, HBEGF, DNM1, MAU2, CALD1, PTGIS, GALNT3, ZMYM3, UCP2, AMIGO1, MAP3K9, IDH1, EEIG1, RAPGEF5, KAT2B, ARF4, SESN2, SLC39A10, DOCK11, BCAP31, KCTD12, RABGAP1L, CITED2, SFXN2, ADGRL1, FAT3, PSKH1, HKDC1, HAUS4, COL8A1, INSIG1, MTMR3, CDC42EP3, PLK1, LDLR, IRS1, STX3, MPRIP, TMEM38A, KLHL27, EDN1, G0S2, KCNIP1, TENT5A, MXRA5, KLF4, ECM2, METTL25B, TNC, MACROD2, MALT1, RRAS2, ACSL3, SMC5, SLC15A4, CYFIP2, KIAA1217, AQP1, ARHGAP29, EEA1, HOOK3, GPR180, CAPS2, SORCS2, PLEKHA3, DLC1, PLEC, TBX3, NMNAT2, GLIPR1, CLPTM1, DUSP16, MTA3, CRYAB, MAP3K5, NAA50, GNB4, GSE1, DOCK10, RNF213, EIF2S1, HGD, CARNMT1, ACER3, CKMT2, ROBO1, ZBED2, MYEOV, AURKA, CHST2, KCTD2, SNAPIN, SPCS3, PRUNE1, CADM4, SOX12, CPLANE1, MYO18A, NIT1, HIC1, FAR1, CD2AP, NCAPD2, ABLIM1, SNTB1, PTPRB, WBP1L, TSNARE1, JUND, ATP5F1B, TNFRSF21, FAXC, ERAP1, SNAI2, IPO7, ULK1, NID2, ZC3HAV1, ZNF451, HAPLN1, JAG1, SAMD9, MYO9A, SEMA6A, JPH1, PTPN21, TIMELESS, GLRB, H3C13, PDCD1LG2, ADRB2, SAP130, PCDHGC4, CAV2, SMARCC2, KCNQ5, SORBS2, STAT4, HELLS, GAN, SNX9, NHSL3, TNFAIP3, KLF7, MAP4K5, F3, ENC1, JDP2, MTRF1L, SOX9, XRCC6, NLRX1, KCNK6, CXCL5, GRB7, FHDC1, CYP1B1, PREX2, PPTC7, CCND1, TARS2, RGMB, APOLD1, CDKN1C, CHMP1B, STC2, BZW1, VCL
